Paper: PMC7286221
Source: Rummagene, which extracts columns of genes from supplementary tables. Genes are given as human symbols even where the study used another organism, and not in the table's order.

Column: 12967_2020_2405_MOESM1_ESM.xlsx-Table_S2-Unnamed_1
Caption: gene expression data sets. 259 sequences of CoVs, infecting different animal hosts (Additional file **1**)  Additional file 1: Table S1. List of accession numbers of H-CoV. Table S2. List of genes selected by RWR algorithm for HCoV-229E, along with proximity score. Table S3. List of genes selected by RWR algorithm for SARS-CoV, along with proximity score. Table S4. List of genes selected by RWR algorithm for MERS-CoV, along with proximity score
Genes (200): UBC, NBN, CREBBP, POLI, SRPK2, MUTYH, SRPK1, PCNA, CDC7, ANPEP, MSH6, FBXW7, EGFR, FHL2, ANAPC11, HDAC2, CDK4, SLF1, EWSR1, NR2E3, SIAH1, CBX5, RARA, CRMP1, RPA1, NEIL1, USP7, UBE2D4, ATM, UBE2D1, UBE2U, TRAIP, CDK1, SERBP1, CASP3, HUWE1, HSP90AA1, TAX1BP1, MTDH, PRKCA, SIN3A, RCHY1, RHOXF2, SMAD3, HABP4, CHTF18, PRKDC, TRIM54, UBR5, CEBPA, USP21, HIF1A, PML, SATB1, CHEK2, HNRNPK, HOXC13, SET, APLP1, RB1, BMI1, POLH, DZIP3, TRIM8, USP2, MSH2, HMGA1, TP53, TERF2, PCBP2, PLK1, ZNF24, RFC4, POLB, PSMC1, TCF3, TERF1, HDAC1, TCF12, UBE2J1, GOLGA2, PNKP, BIRC2, LIG4, GSK3B, MAGEC2, UBE2W, FEN1, H3C1, EP300, UBE2A, TSG101, GZMA, UBE2H, XRCC5, PTBP1, SIVA1, ZBTB16, TRAF2, KLF15, UBR1, TERF2IP, WRN, SP1, MDC1, MLH1, RAD17, KRT40, PCGF6, SUMO1, UBE2I, NDUFB7, H2BC21, REV1, UBE2B, EDARADD, H2AX, UBE2V2, NR3C1, JUN, NUDT3, TOPORS, MAPK8, CDK2, PALB2, BRCA1, UBR3, RNF126, H3-4, STUB1, RELA, NEDD4, EEF1G, NCOR1, HNRNPAB, TRAF6, CDKN1A, NUCLEOLIN, MLKL, TP53BP1, HSPA4, HDAC3, AR, SHPRH, UBE2L6, ESR1, APEX1, UBE2N, SUMO2, RNF20, LMO4, TXN, TCF4, UBE2D3, CDK9, CSNK2A1, MAP3K1, NKX3-1, UBE2D2, SIRT1, POLR3D, EIF2S2, THOC3, XRCC6, TCF21, RAD18, HMGA2, LIG3, BLM, AGTRAP, RNF2, EPM2A, ITCH, XRCC1, HNRNPL, TRIM23, HLTF, ACTG1, RFC2, RAD51, HMGB2, UBA1, NPM1, HOXC9, RNF40, APP, PARP1, CDKN2A, TRIM27, MDM2, UBE2E1, POLL, GZMK, XIAP, POLK, BRD4, HOXB6, MAGEA11, TOP1, CHAF1A

Column: 12967_2020_2405_MOESM1_ESM.xlsx-Table_S3-Unnamed_1
Genes (200): MLH1, RPS6KA6, SFTPD, NUDT21, RPS6KB1, NCK2, ATXN1, DCN, SERPING1, IL24, NMI, MAPK9, CPN1, CETN2, FOS, SYVN1, HAX1, TGFBR1, GRB2, EEF1G, PAK1, ADCYAP1R1, CBY1, CAPN1, H2AX, PRDX6, LYZ, ACE2, NUP214, GEM, GSDMB, CLEC4G, ECE1, EXOSC10, PLEKHO1, VKORC1, VBP1, PAXIP1, EWSR1, MME, KLF11, WBP2, COL14A1, EIF3H, CDK11B, FAM20B, BAG6, EGFR, MSH4, MDM2, LIG4, PPIC, HIVEP1, CDK11A, GSK3B, DMBT1, RBBP6, SMAD4, AKT1, KATNA1, EIF3M, HSPD1, RPSA, ITSN2, MSH5, SHBG, TP53BP1, LRP2, UBE2D3, PIN1, CYP2E1, EIF3I, EIF3F, POLR1C, APP, HNRNPK, SERPINB5, PRDX4, TGFB2, IGF2, ABI2, VAC14, MLH3, MEOX2, MT-CO1, COL6A1, ESR1, SFTPA1, TNF, MVP, SMAD2, MASP1, MTOR, CDC42, AGT, MET, APOH, CLEC4M, FTL, NTAQ1, UFD1, HSPB2, TGFBR2, INSR, SMAD9, SRPK1, CCNL1, MAPK8IP2, PTN, SKIC2, FGF2, HSPB1, EIF6, ELN, PKLR, YWHAQ, MGAT5B, TCEANC, DISC1, ATP6AP2, KEAP1, RBFOX2, PLA2G2A, PPP2CA, MAPK1, ZWINT, XRCC6, COMMD1, PDIA3, RHOXF2, CD209, B4GALT1, SKP1, LAMTOR5, MYOD1, PDE4DIP, MAP3K11, TNIK, C3, RPL23, C9, PCNA, CRK, TTR, PRR20A, C8B, SRPK2, FN1, VHL, FBXO32, BRCA1, EIF3G, BATF, ACTN1, REN, ARSA, ASGR1, PRDX1, SMAD3, MAPK6, EXOSC6, IFT38, SSR1, SNCA, IFI35, DKC1, INS, TGFB1, ACE, UPK1A, AZU1, CSNK2A1, EPPIN, BMP1, GPS2, KDM1A, SORBS3, APOA1, RPS6KA3, MDC1, AHSG, EEF1A1, FLNA, C1QA, CCDC85B, CLU, UBC, KNSTRN, SPTBN1, TSC22D4, PRNP, RBBP8, BHLHE40, TRIP13, FCN2, ABI3, GADD45A, C7, TP53, CDC34

Column: 12967_2020_2405_MOESM1_ESM.xlsx-Table_S4-Unnamed_1
Genes (199): PTH, LNX1, HOXA1, TAC1, MEOX2, XRCC6, CCL25, FN1, ADCYAP1, GNRH1, PIN1, EWSR1, CCL26, VCAM1, GAST, CCL23, CCL8, NR3C1, GOT2, GSK3B, AKT2, VIP, KRTAP10-3, CCL18, EPS8, SFTPC, CCL3, TUBGCP2, CCL14, CCL7, XCL1, KRTAP4-12, REL, GRK5, PROC, GCG, GNAI3, SOST, FAP, MTUS2, NTS, CXCL12, GHRHR, TACR1, EEF1A1, NOTCH2NLA, CYFIP1, KASH5, KRTAP10-7, CXCL11, UBE2D1, CXCL17, NPR1, LDLR, NPPA, CXCL13, TAC4, SVIL, PAX8, MEP1B, UBQLN1, CCL1, CCL13, TP53, KIF14, GIPR, DNAL4, USP2, PLAUR, PF4, CXCL2, CCL17, SRPK2, NME2, CPAMD8, KRT40, CCR3, MMP9, SCTR, SPRY2, ITGAD, NPY1R, SMAD9, KRTAP10-8, CD33, MDFI, SCT, GCLM, ADAMTSL4, GLP1R, EZR, APOB, ERG28, WNT3A, CCL28, ADCYAP1R1, DDI1, NPR2, NR4A1, CCL22, PPBP, DKK1, PTPN5, CXCL8, CXCR3, STUB1, LSM7, TNFAIP6, WNT1, TAC3, ANXA7, PSMA3, SMN2, XCL2, TK1, TF, SRGN, CCL5, BAG6, SYNE4, CCL20, KRTAP5-9, KRTAP10-9, LRP6, TACR2, GHRH, NPY, CSNK2B, SERPINF1, TRIM23, UBE2L3, LAMA5, CXCL9, CCL21, CCL4L2, KRTAP10-1, CXCL1, CXCL6, NPPB, MAPK6, CRYAB, CLU, ESR1, CENPB, CCR4, AXIN1, ATP13A2, NR1H2, KRTAP10-5, SNTA1, UBQLN4, DPP4, MSN, DKK2, CXCL3, CDKN1A, ATP12A, SGTA, CCL24, TACR3, APP, KNG1, GADD45A, DPP8, KRTAP4-2, NUDT3, CCL3L1, FZD8, CXCL10, PPIB, EP300, VCAN, GIP, UBC, CXCL5, BMF, ACKR4, CXCL14, HDAC4, PIK3R1, TEX11, ACKR2, GCLC, PRKG1, NPPC, CLK1, THBD, LRRK1, LAMA1, PF4V1, TUBG1, UBQLN2, MEP1A, NPR3, CCL11, CCL2, HERC3, PYY, LRRK2
